Paper: PMC2824809
Gene lists read by software from the paper's tables and supplementary files (Rummagene). Names were converted to human gene symbols, whatever the organism studied; row order is not kept.

Column: pgen.1000850.s015.doc-0-Gene_symbol
Caption: Green qPCR SuperMix-UDG, and 333 nM of each primer. Primer sequences are listed in **Table S14**  QRT-PCR primer details.(0.05 MB DOC)  Click here for additional data file
Genes (37): P4HA2 RIOK3 DRG1 MT1F HIGD1A IL15RA SCPEP1 CDCP1 NT5C2 RARS2 TTC21A HPS3 CHMP5 PDCD2 HES4 ATP6V0B GRHL1 CEND1 TNFRSF13C LMNA EEF1A1 HOXB5 CALHM6 HACD3 IRF7 HSPA1L GPM6A KRR1 HLA-E ODAD3 DNHD1 CHCHD4 JAM2 ACYP1 CASP3 SAE1 SLC6A4
